Paper: PMC12131445
Source: Rummagene, which extracts columns of genes from supplementary tables. Genes are given as human symbols even where the study used another organism, and not in the table's order.

Column: 13059_2025_3616_MOESM1_ESM.xlsx-Table_S3-Unnamed_1
Genes (224): ACRV1, ACTA2, ACTG2, ADH7, ADIPOQ, AGER, AIF1, ALAS2, ALB, ALDH1L1, ALPI, AMH, AMY1B, AMY2A, APOE, AQP1, AQP2, ASCL2, ASCL3, BPIFB1, C1QB, C7, CA1, CA12, CA4, CA6, CA7, CALB2, CAMK2B, CAPS, CAV1, CD14, CD163, CD19, CD1A, CD207, CD34, CD3E, CD4, CD68, CD8A, CDH17, CEBPE, CELA3A, CFD, CFTR, CHGA, CHGB, CLCA1, CLDN8, CLU, CNN1, COL17A1, COL3A1, CPA1, CR2, CRISP3, CRNN, CRP, CSH1, CSN2, CST2, CUX2, CYP4B1, DCT, DEFB119, DIO2, ELF3, EMP2, ESR1, FBN1, FCGR3A, FGA, FGG, FIGLA, FLT4, FOXA1, FOXI1, FOXJ1, FOXP3, FSTL3, GAD1, GCG, GFAP, GJA1, GKN1, GLUL, GNAT2, GP9, GPA33, GPR17, GRM6, GZMB, HDC, HEMGN, HLA-G, HPX, HSD17B1, IGF1, IL3RA, INS, ITGAM, KIR2DL4, KISS1, KIT, KLK1, KLK2, KLK3, KRT1, KRT10, KRT14, KRT15, KRT18, KRT19, KRT20, KRT5, KRT6A, KRT8, KRTDAP, LAMP3, LHX1, LIPE, LUM, LYVE1, MAGEA8, MARCO, MBP, MIOX, MKI67, MLANA, MME, MOG, MPZ, MRC1, MS4A1, MS4A2, MSLN, MSMB, MSR1, MUC1, MUC15, MUC16, MUC5AC, MUC5B, MUC7, MYH11, MYH2, MYH7, MYL2, MYL7, MYL9, NAPSA, NAT8, NGFR, NR2E3, NRGN, ONECUT1, ONECUT2, OPN1LW, OPN1MW, OVGP1, P2RY12, PAEP, PAGE4, PDE6A, PEG10, PF4, PIM2, PIP, PLA2G2A, PLIN1, PLLP, PPY, PRM2, PSG11, PVALB, S100B, SAG, SCG5, SCGB3A1, SELE, SFTPA2, SLC12A1, SLC17A7, SLC1A3, SLC22A8, SLC26A9, SLC2A1, SLC32A1, SLC5A5, SLCO6A1, SNTN, SOCS7, SOX10, SOX4, SPACA1, SPATA3, SPDEF, SPIB, SPINK4, SPO11, SST, SYCP3, TBR1, TFF3, TMEM174, TMEM213, TMEM72, TNP1, TOP2A, TP63, TPM1, TPPP3, TRPM1, TTN, TYROBP, TYRP1, UMOD, UTF1, VIP, VWF, ZEB1, ZP2, ZP4

Column: 13059_2025_3616_MOESM1_ESM.xlsx-Table_S3-Unnamed_2
Genes (227): ACRV1, ACTA2, ACTG2, ADH7, ADIPOQ, AGER, AIF1, ALAS2, ALB, ALDH1L1, ALPI, AMH, AMY1B, AMY2A, APOE, AQP1, AQP2, ASCL2, ASCL3, BPIFB1, C1QB, C7, CA1, CA12, CA4, CA6, CA7, CALB2, CAMK2B, CAPS, CAV1, CD14, CD163, CD19, CD1A, CD207, CD34, CD3E, CD4, CD68, CD8A, CDH17, CEBPE, CELA3A, CFD, CFTR, CHGA, CHGB, CLCA1, CLDN8, CLU, CNN1, COL17A1, COL3A1, CPA1, CR2, CRISP3, CRNN, CRP, CSH1, CSN2, CST2, CUX2, CYP4B1, DCT, DEFB119, DIO2, ELF3, EMP2, ESR1, FBN1, FCGR3A, FGA, FGG, FIGLA, FLT4, FOXA1, FOXI1, FOXJ1, FOXP3, FSTL3, GAD1, GCG, GFAP, GJA1, GKN1, GLUL, GNAT2, GP9, GPA33, GPR17, GRM6, GZMB, HDC, HEMGN, HLA-G, HPX, HSD17B1, IGF1, IL17A, IL3RA, INS, ITGAM, KIR2DL4, KISS1, KIT, KLK1, KLK2, KLK3, KRT1, KRT10, KRT14, KRT15, KRT18, KRT19, KRT20, KRT5, KRT6A, KRT8, KRTDAP, LAMP3, LHX1, LIPE, LUM, LYVE1, MAGEA8, MARCO, MBP, MIOX, MKI67, MLANA, MME, MOG, MPZ, MRC1, MS4A1, MS4A2, MSLN, MSMB, MSR1, MUC1, MUC15, MUC16, MUC5AC, MUC5B, MUC7, MYH11, MYH2, MYH7, MYL2, MYL7, MYL9, NAPSA, NAT8, NGFR, NR2E3, NRGN, ONECUT1, ONECUT2, OPN1LW, OPN1MW, OVGP1, P2RY12, PAEP, PAGE4, PDE6A, PECAM1, PEG10, PF4, PIM2, PIP, PLA2G2A, PLIN1, PLLP, PPY, PRM2, PSG11, PVALB, S100B, SAG, SCG5, SCGB3A1, SELE, SERPINE2, SFTPA2, SLC12A1, SLC17A7, SLC1A3, SLC22A8, SLC26A9, SLC2A1, SLC32A1, SLC5A5, SLCO6A1, SNTN, SOCS7, SOX10, SOX4, SPACA1, SPATA3, SPDEF, SPIB, SPINK4, SPO11, SST, SYCP3, TBR1, TFF3, TMEM174, TMEM213, TMEM72, TNP1, TOP2A, TP63, TPM1, TPPP3, TRPM1, TTN, TYROBP, TYRP1, UMOD, UTF1, VIP, VWF, ZEB1, ZP2, ZP4
